Paper: PMC11604891
Source: Rummagene, which extracts columns of genes from supplementary tables. Genes are given as human symbols even where the study used another organism, and not in the table's order.

Column: 12672_2024_Article_1627.nxml-Table_1-Gene
Genes (9): ASB7, DTL, FBXO27, GAPDH, KLHL2, PSMA6, PSMB9, SPSB1, WSB2
